Paper: PMC10611979
Gene lists read by software from the paper's tables and supplementary files (Rummagene). Names were converted to human gene symbols, whatever the organism studied; row order is not kept.

Column: v319.xml-Table_1-Gene
Genes (32): TBK1, TARDBP, SETX, SPG11, HNRNPA1, FUS, KIF5A, CCNF, CHCHD10, MATR3, CFAP410, DCTN1, TUBA4A, GLT8D1, ALS2, ERLIN1, UBQLN2, DNAJC7, NEK1, HNRNPA2B1, SQSTM1, PFN1, C9orf72, CHMP2B, SOD1, ANXA11, HTT, SPTLC1, OPTN, NEFH, VCP, VAPB
